Paper: PMC12709780
Gene lists read by software from the paper's tables and supplementary files (Rummagene). Names were converted to human gene symbols, whatever the organism studied; row order is not kept.

Column: 12864_2025_Article_12300.nxml-Table_4-Candidae_gene
Genes (11): AJAP1, CCDC91, KLF12, KSR2, MITF, NAF1, PLEKHA5, PREP, PRICKLE2, SNTG1, TMCO5A

Column: 12864_2025_Article_12300.nxml-Table_5-Candidae_gene
Genes (5): ANKEF1, COLEC12, NKAIN3, SLC35F4, ZNF521
